Source: Rummagene, which extracts columns of genes from supplementary tables. Genes are given as human symbols even where the study used another organism, and not in the table's order.

Genes (19): APC, CAMK2G, CCND1, CCND2, CREBBP, DAAM2, DVL2, DVL3, FRAT2, FZD4, FZD7, LRP5, MAPK8, NFAT5, NFATC4, PRICKLE2, PRKACA, PRKX, ROCK1
Column: fimmu-08-00050.nxml--Target_gene
Caption: analysis indicated that, this miRNA has numerous potential targets in the Wnt pathway (Table **4**)  Predicteda miRNA150 target genesMAPK8FZD4DAAM2PRKXFRAT2DVL3LRP5APCPRKACANFAT5FZD7CREBBPCCND1PRICKLE2NFATC4ROCK1CCND2CAMK2GDVL2

Paper: PMC5285348
